Paper: PMC8236623
Gene lists read by software from the paper's tables and supplementary files (Rummagene). Names were converted to human gene symbols, whatever the organism studied; row order is not kept.

Column: fonc-11-683788.nxml--Growth_factor_target
Caption: efficacy of nab-paclitaxel alone or in combination with other drugs such as FOLFIRINOX ( **Table 1**)  Ongoing clinical trials evaluating growth factor inhibition in pancreatic cancerIGF-1RVEGFVEGFR, PDGFR,VEGFR, FGFR, PDGFREGFRPDGFRCTGFNGFHGF/c-MET
Genes (5): CCN2, EGFR, NGF, PDGFRB, VEGFA
